Paper: PMC5937111
Gene lists read by software from the paper's tables and supplementary files (Rummagene). Names were converted to human gene symbols, whatever the organism studied; row order is not kept.

Column: ijpr-17-415.nxml--Unnamed_1
Caption: based on betweenness centrality value were selected as bottleneck proteins (See Tables 3 and **4**)  The list of top 20 up-regulated and down-regulated genes ranked based on BC from largest to smallest values0.04727ALBHSPD1XRCC5STAT10.04051IGHG1SOD1HNRNPLLGALS3BP
Genes (28): A1BG, A2M, ABHD14B, ACADVL, ACAT1, ACTG1, AGR2, AK3, ALDH2, ANXA2, APOA1, APOA2, ASPN, ATP5F1B, ATP5F1D, ATP5PB, ATP5PO, BGN, C1QC, C3, CALM1, CALML3, CANX, CFH, CFL1, CKM, CKMT1A, COL15A1

Column: ijpr-17-415.nxml--Unnamed_3
Genes (28): CORO1A, CORO1C, CRYAB, CSTB, CTNND1, CYB5R3, DCN, DDOST, DLD, DYNLL1, ECHS1, EIF3A, EPHX1, ERP29, EVPL, F13A1, FAU, FGB, FGG, FKBP4, GGT5, GLUD1, GOT2, GPD2, GSN, GSTP1, HSP90B1, MACROH2A1

Column: ijpr-17-415.nxml--Unnamed_5
Genes (24): H1-2, HNRNPL, HP, HSDL2, HSPB1, HSPG2, IARS2, IMMT, ITIH2, JUP, KRT19, LAMC1, LGALS3, LGALS3BP, LMAN1, LMAN2, LMNA, LMNB1, LRP1, LTF, LUM, LYZ, MARCKS, MTPN

Column: ijpr-17-415.nxml--Unnamed_7
Genes (28): MYH11, MYH7, MYL11, MYL2, NDRG2, NDUFA10, NDUFA12, NDUFS2, OGDH, OGN, ORM1, ORM2, PA2G4, PCYOX1, PHB1, PHB2, PRDX3, PRELP, PSMB1, PSME2, PYCR1, PYGB, RAN, RPL10, RPL19, RPL23A, RPL9, RPN1

Column: ijpr-17-415.nxml--Unnamed_9
Genes (27): RO60, RPS11, RPS15, RPS9, RRBP1, SDHA, SERPINA1, SFN, SLC4A1, SOD1, SOD3, SP140, SPTAN1, SPTBN1, SSR4, SUN2, TGFBI, TMED10, TNNT3, TPM1, TRIM29, U2AF1, UQCRB, UQCRC1, UQCRC2, VDAC1, VDAC2

Column: ijpr-17-415.nxml--Unnamed_0
Genes (7): ACTG1, CALM3, CAND1, FN1, HSPB1, RPL10, YWHAZ

Column: ijpr-17-415.nxml--Unnamed_2
Genes (8): C3, CANX, CDC37, GNAI2, LMNA, MAPRE1, PPP2R1A, SFN

Column: ijpr-17-415.nxml--Unnamed_4
Genes (8): A2M, ACTR2, ENO1, FN1, HNRNPD, KPNB1, PSMB1, RAN

Column: ijpr-17-415.nxml--Unnamed_6
Genes (7): ALB, HNRNPL, HSPD1, LGALS3BP, SOD1, STAT1, XRCC5
